Paper: PMC5309719
Source: Rummagene, which extracts columns of genes from supplementary tables. Genes are given as human symbols even where the study used another organism, and not in the table's order.

Column: ncomms14400-s8.xlsx-SupplData8_recurrent-lostVEL_ge-Unnamed_3
Caption: Supplementary Data 8Recurrent lost VEL genes
Genes (2443): A4GALT, AAGAB, ABCB10, ABCC3, ABCC6, ABCD3, ABCG1, ABCG2, ABHD11, ABHD17A, ABHD17C, ABHD18, ABHD3, ABHD6, ABLIM1, ABLIM2, ABO, ABR, ABRACL, ACACB, ACADM, ACADS, ACE2, ACHE, ACO2, ACOT11, ACOX1, ACSF2, ACSF3, ACSS1, ACSS2, ACTL10, ACTL8, ACTN4, ACTR2, ACTR3C, ACVR1B, ACVR2A, ACVRL1, ACY3, ADAD2, ADAM10, ADAM28, ADAT3, ADCY4, ADCY5, ADCY6, ADGRA2, ADH1B, ADH1C, ADH4, ADH6, ADIPOR2, ADIRF, ADM2, ADRA2A, ADRA2B, ADTRP, AGAP1, AGFG1, AGFG2, AGMO, AGO2, AGPAT2, AGPS, AGR2, AGR3, AGRP, AIFM3, AJM1, AKAP1, AKAP19, AKAP9, AKR7A3, AKR7L, ALDH18A1, ALDH1L1, ALDH3A1, ALDH3A2, ALDH3B1, ALDH3B2, ALDH6A1, ALDH7A1, ALDOB, ALDOC, ALG1, ALG14, ALG3, ALOX5AP, ALPG, ALPI, ALPP, AMN, AMOT, ANAPC4, ANG, ANK3, ANKRD36B, ANKRD40CL, ANKRD9, ANO7, ANO9, ANPEP, ANXA11, ANXA3, APIP, APOBEC3D, APOBR, APOC4, APOD, APOL6, APOOL, AQP11, AQP8, ARAP2, ARFGEF1, ARFGEF2, ARFGEF3, ARHGAP26, ARHGAP44, ARHGAP5, ARHGAP8, ARHGDIA, ARHGDIG, ARHGEF10L, ARHGEF16, ARHGEF35, ARHGEF37, ARHGEF38, ARHGEF40, ARHGEF5, ARL6IP1, ARMC7, ARRB1, ARRDC3, ARSA, ART5, ARTN, ARX, ASAP3, ASB12, ASB13, ASNS, ASPA, ASPG, ASRGL1, ATAD2, ATG13, ATG4D, ATOH1, ATP11B, ATP12A, ATP13A4, ATP1A1, ATP1A3, ATP1B1, ATP23, ATP2A3, ATP2C2, ATP5F1D, ATP5IF1, ATP5MK, ATP5PD, ATP6V0D1, ATP8A1, ATP8B1, AUH, AVIL, AVPI1, AXIN1, AZGP1, B2M, B3GALT1, B3GALT4, B3GALT5, B3GLCT, B3GNT6, B3GNT7, B3GNT8, B4GALNT2, B4GALNT3, B4GALT5, BAG1, BAHCC1, BAIAP2L2, BARHL1, BARX2, BBC3, BBLN, BCAM, BCAP31, BCAS1, BCL11A, BCL2, BCL2L10, BCL2L11, BCL2L14, BCL3, BCO1, BCR, BDH1, BDH2, BDKRB1, BDKRB2, BGN, BHLHA15, BICRA, BIK, BIN2, BIRC6, BLNK, BLOC1S1, BLOC1S6, BLTP1, BMP2, BMP3, BMP8A, BMPR1A, BMX, BOLA1, BPNT1, BRI3BP, BRINP2, BRINP3, BRME1, BROX, BRPF3, BRS3, BRSK2, BSPRY, BTBD6, BTF3L4, BZW2, C15orf61, C16orf78, C16orf82, C19orf12, C19orf73, C1QB, C1QC, C1QTNF12, C1orf115, C1orf116, C1orf21, C1orf210, C1orf226, C2, C2CD4A, C2CD5, C2orf69, C3orf70, C4BPA, C5orf52, C5orf63, C6orf15, C8G, C8orf44-SGK3, CA1, CA12, CA2, CA7, CA9, CABP1, CABP2, CABP7, CACNA1D, CACNA2D4, CACNB2, CACNG4, CADPS, CALCOCO2, CALML4, CALY, CAMK1D, CAMK2D, CAMK2G, CAMK2N2, CAMSAP3, CAPN10, CAPN13, CAPN15, CAPN3, CAPN5, CAPS, CARD14, CARD16, CARMIL1, CARMIL3, CASD1, CASP1, CASP10, CASP5, CASP7, CAST, CASZ1, CATIP, CATSPERB, CATSPERQ, CBARP, CBFA2T2, CBL, CBLC, CBLN4, CBS, CBX6, CC2D1A, CCDC13, CCDC134, CCDC14, CCDC146, CCDC17, CCDC183, CCDC24, CCDC6, CCDC68, CCDC85B, CCDC9, CCDC9B, CCKBR, CCL28, CCL5, CCND2, CCNE1, CCNJ, CCNJL, CCNK, CCPG1, CD101, CD14, CD164, CD177, CD2, CD247, CD2AP, CD55, CD7, CD74, CD81, CDC14A, CDC40, CDC42BPA, CDC42EP1, CDC42EP4, CDC42SE2, CDC50B, CDCA7, CDCP1, CDHR1, CDHR2, CDHR5, CDK11B, CDK18, CDK2AP2, CDK3, CDK5R2, CDKL1, CDKN2B, CDS1, CDX2, CEACAM5, CEACAM6, CEACAM7, CEBPA, CEBPG, CELA3A, CELA3B, CELF2, CEMIP, CEP70, CEP72, CEP89, CERS6, CERT1, CES2, CES3, CES4A, CFAP92, CFB, CFI, CFL1, CFTR, CHAC1, CHAD, CHAMP1, CHD1, CHD5, CHGB, CHMP4B, CHP2, CHPT1, CHRNA10, CHRNG, CHST4, CHST5, CHST6, CIB2, CIBAR2, CILP2, CIMAP1B, CIMAP2, CIMIP2C, CISD1, CISD2, CKB, CKM, CLCA1, CLCA4, CLCN2, CLCN3, CLDN12, CLDN15, CLDN3, CLDN4, CLDN5, CLDN7, CLDN8, CLEC18A, CLGN, CLIC5, CLIC6, CLINT1, CLIP2, CLMN, CLN3, CLN6, CLRN3, CLYBL, CMBL, CMIP, CMPK1, CNDP2, CNGA1, CNGB1, CNNM2, CNOT3, CNPPD1, CNST, CNTFR, CNTN3, CNTN4, COA8, COBL, COG3, COIL, COMMD9, COQ8A, CORO2A, COX10, COX17, COX5B, COX6A1, COX6A2, COX6B2, COX7C, COXFA4, COXFA4L3, CPA6, CPAMD8, CPLX3, CPM, CPN1, CPNE5, CPNE7, CPT1A, CPXM2, CRABP1, CRACD, CRACR2A, CRB2, CREB3L4, CREG2, CRKL, CROT, CRPPA, CRTC1, CRYAA, CRYBA2, CRYBB2, CRYBB3, CRYL1, CRYM, CSF3, CST7, CSTA, CSTL1, CSTPP1, CTAGE9, CTDSPL, CTSA, CTSS, CTSW, CTTNBP2NL, CUL3, CWH43, CXADR, CXCL1, CXCL2, CXCL3, CYBA, CYBRD1, CYCS, CYP17A1, CYP2C18, CYP2C19, CYP2C9, CYP2D6, CYP2D7, CYP2J2, CYP2R1, CYP4F11, CYP4F12, CYP4F2, CYP4F3, CYP4F8, CYP4V2, CYP51A1, CYSTM1, CYTIP, D2HGDH, DAB2IP, DACT1, DAGLA, DAZAP2, DBF4, DBI, DBNDD2, DBP, DCDC2B, DCLRE1C, DCTN5, DCTPP1, DCUN1D2, DDA1, DDO, DDR1, DDX25, DDX52, DDX60, DDX60L, DEFB131A, DEGS2, DENND1A, DENND1B, DENND2D, DENR, DEPTOR, DERL3, DGAT1, DGAT2, DGKQ, DGKZ, DGLUCY, DHRS4, DHRS4L2, DHRS7, DHX29, DIAPH2, DIPK1A, DIRAS1, DIS3L, DISP2, DLD, DLEC1, DLG3, DLL4, DMBT1, DMKN, DMRT2, DMRTC2, DNAI4, DNAJA2, DNAJA4, DNAJC12, DNAJC3, DNASE2B, DNM2, DOC2A, DOC2B, DOCK1, DOCK4, DOCK5, DOP1B, DPAGT1, DPEP1, DPF3, DPP4, DPP9, DRC10, DRD4, DSCAML1, DSG2, DSP, DUSP16, DUSP23, DUSP8, DVL2, DYRK1B, DYRK2, E2F2, ECH1, ECHS1, EDAR, EDIL3, EDN1, EDN2, EDN3, EEF1A2, EEFSEC, EEIG1, EFCC1, EFNA2, EFNB2, EGF, EGLN3, EGR3, EHHADH, EIF2AK3, EIF3C, EIF3H, EIF4E3, ELAC1, ELAPOR1, ELAPOR2, ELK4, ELMO3, ELN, ELP5, EME2, EMILIN2, EMILIN3, ENDOD1, ENDOG, ENPP3, ENPP4, ENSA, ENTPD5, ENTPD6, ENTPD8, ENTREP2, EP400, EPB41L3, EPB41L4B, EPCAM, EPHA10, EPHA4, EPHA8, EPHB2, EPHX2, EPN1, EPN3, EPPK1, EPRS1, EPS8L2, ERAP1, ERAP2, ERBB2, ERBB3, ERG28, ERLN, ERN2, ESCO1, ESPN, ESRP1, ETNK1, ETS2, EVA1C, EVPL, EXD3, EXPH5, EYA2, F2RL3, F3, FA2H, FAABTP, FAAP24, FABP1, FABP2, FABP5, FABP6, FAM107B, FAM110C, FAM117B, FAM120A, FAM120AOS, FAM135A, FAM13A, FAM13C, FAM149A, FAM151A, FAM162A, FAM174B, FAM174C, FAM177A1, FAM177B, FAM184B, FAM217A, FAM221A, FAM234A, FAM3A, FAM3B, FAM3D, FAM43A, FAM53B, FAM81A, FARP2, FARSB, FAT1, FBL, FBLIM1, FBP1, FBRS, FBXL17, FBXL22, FBXL3, FBXO10, FBXO28, FBXO32, FBXO34, FCAMR, FCGBP, FCRL6, FEM1C, FEV, FGD4, FGF22, FGF3, FGF6, FGF9, FGFR2, FGFR3, FGL2, FHDC1, FHIP1A, FHIP1B, FHIT, FIBCD1, FITM2, FIZ1, FKBP4, FMN1, FMO4, FMO5, FMOD, FN3K, FNDC10, FNIP2, FOLR1, FOSL2, FOXA1, FOXA2, FOXD2, FOXE3, FOXI2, FOXJ1, FOXL2, FOXM1, FOXN1, FOXO1, FOXP1, FOXP2, FRMD1, FRMD4B, FRYL, FRZB, FSCN2, FTCDNL1, FUCA1, FUOM, FUT1, FUT2, FUT3, FUT5, FUT6, FXYD4, FYB1, FZD5, GABRA2, GABRB2, GABRG2, GABRP, GADD45G, GAK, GAL3ST2, GALE, GALNT18, GALNT6, GALNT7, GALNT8, GALR3, GAN, GAREM1, GAS2L3, GAST, GATA6, GATAD2A, GATAD2B, GATM, GBA1, GBA3, GBP1, GBP2, GBP3, GCHFR, GCNT3, GDAP1, GDF11, GDF15, GDF2, GDI2, GDPD3, GFI1B, GFUS, GGCT, GGH, GHR, GHRH, GIMAP1, GIMAP2, GIMAP8, GIPC2, GIPC3, GK5, GLB1L2, GLIPR2, GLIS3, GLTP, GLUL, GMCL2, GNA11, GNA14, GNA15, GNAQ, GNAZ, GNG4, GNG5, GNG7, GOLGA3, GOLGA4, GOLGB1, GOLIM4, GOLM1, GOLM2, GOLPH3L, GP2, GP9, GPAT2, GPBAR1, GPBP1L1, GPCPD1, GPD1L, GPD2, GPI, GPR142, GPR153, GPR155, GPR15LG, GPR160, GPR171, GPR18, GPR19, GPR25, GPR27, GPR3, GPR35, GPR55, GPR68, GPRC5C, GPRIN1, GPRIN2, GPRIN3, GPT, GPT2, GPX2, GRAMD1C, GRAMD4, GRB7, GREM2, GRHL2, GRID1, GRIN2D, GRK7, GRM8, GSC, GSDMB, GSDMD, GSG1L, GSKIP, GSPT1, GSTK1, GSTP1, GTF3C4, GTPBP6, GUCA2A, GUCA2B, GUCY2C, GXYLT2, H1-0, H1-3, H1-4, H1-5, H1-8, H2AC13, H2AC14, H2AC15, H2AC16, H2AC21, H2AC7, H2AC8, H2BC13, H2BC14, H2BC15, H2BC5, H2BC9, H3-3A, H3C10, H3C11, H3C6, H3C7, H3C8, H4C11, H4C12, H4C13, H4C16, H4C4, H4C5, H4C8, HADHA, HAND2, HAP1, HAPLN2, HAS2, HAVCR1, HBA2, HBM, HBQ1, HCAR1, HCCS, HDAC4, HDAC5, HEBP2, HELZ2, HEPH, HES2, HES5, HES6, HES7, HGD, HGSNAT, HHIPL1, HHLA2, HIBCH, HIC2, HIGD1A, HIGD2A, HIP1R, HK2, HLA-B, HLA-C, HLA-DMB, HMGCL, HMGCR, HMGCS1, HMGCS2, HNF1B, HNF4A, HNF4G, HNRNPA1L2, HNRNPK, HNRNPL, HOOK1, HORMAD1, HOXA10, HOXA11, HOXA7, HOXB13, HOXD1, HOXD10, HOXD11, HOXD13, HOXD3, HOXD4, HOXD8, HOXD9, HPCA, HPDL, HPGD, HR, HRCT1, HRK, HS6ST2, HSBP1L1, HSD11B2, HSD17B11, HSD17B4, HSD3B2, HSPA13, HSPA1A, HSPA1B, HSPA2, HTATSF1, HTR1B, HTR4, HTR6, HUNK, HYCC2, HYI, IARS2, ICA1L, ICAM3, ICAM5, ID2, ID3, IDH3A, IDUA, IER2, IFI27, IFI30, IFI35, IFIH1, IGFALS, IHH, IKBKE, IL11, IL13RA1, IL15RA, IL17C, IL17D, IL17RA, IL1R2, IL2RB, IL32, IL6R, IL7, ILDR1, IMPA2, INAFM1, INAVA, INO80, INO80B, INO80D, INSL5, INSM1, INSR, INTS1, IPMK, IQCB1, IQCE, IQCN, IQGAP2, IRAK3, IRF2, IRF7, IRF9, ISM2, ISX, ISY1-RAB43, ITCH, ITFG2, ITGA3, ITGA6, ITGB4, ITLN1, ITLN2, ITM2C, ITPKA, IVD, IVNS1ABP, IYD, IZUMO2, IZUMO4, JAZF1, JPH1, JSRP1, JUNB, JUND, JUP, KALRN, KAZALD1, KBTBD11, KBTBD8, KCNA6, KCNE1, KCNG1, KCNG3, KCNJ12, KCNJ2, KCNJ3, KCNK1, KCNK10, KCNK5, KCNK7, KCNMA1, KCNQ1, KCNRG, KCNV1, KCTD12, KDELR1, KDF1, KDM4C, KDM7A, KHDRBS3, KIAA0513, KIAA1671, KIF13B, KIF19, KIF21B, KIF23, KIF26A, KIFAP3, KIRREL3, KITLG, KL, KLB, KLC3, KLF13, KLF16, KLF3, KLF4, KLF6, KLF9, KLHDC7A, KLHL13, KPNA3, KRCC1, KREMEN1, KREMEN2, KRTAP10-1, KRTAP10-12, KRTAP10-2, KRTAP10-7, KRTAP10-8, KRTAP12-3, KRTAP12-4, KRTAP5-1, KRTAP5-3, KSR2, L1TD1, L2HGDH, L3MBTL4, LANCL2, LAPTM4B, LAT2, LBR, LCE5A, LCK, LCN12, LCN15, LCN2, LCN8, LCOR, LDLRAD4, LEFTY1, LEFTY2, LGALS2, LGALS4, LGALS9, LGALS9B, LGALS9C, LGR6, LHFPL3, LHFPL7, LIAT1, LIF, LIN7B, LIPC, LIPG, LLGL2, LLPH, LMBRD1, LMNTD2, LMO4, LMTK1, LMTK2, LNPEP, LNX1, LPCAT3, LPIN3, LPP, LPXN, LRFN4, LRIG3, LRP4, LRP5, LRRC1, LRRC19, LRRC31, LRRC32, LRRC3B, LRRC56, LRRC59, LRRC66, LRRC71, LRRC75A, LRRIQ4, LRRK1, LRRN2, LSM14A, LTBR, LTK, LUZP2, LYPD6B, LYRM7, LZTR1, MAB21L3, MAFK, MAGEA8, MAGI3, MAGOHB, MAL2, MAMDC4, MAML3, MAMSTR, MANEAL, MANF, MAOA, MAP1LC3A, MAP2K2, MAP2K5, MAP2K6, MAP7, MAPK13, MAPK15, MAPK3, MAPK4, MAPK7, MAPK8IP1, MAPK8IP2, MAPRE3, MARCKS, MARVELD2, MARVELD3, MAST2, MATN2, MB, MBD6, MBLAC2, MBOAT1, MBOAT7, MCAT, MCOLN2, MCRIP2, MDH2, ME2, MECOM, MED13, MEF2C, MEF2D, MEP1B, MESP1, MESP2, MEX3D, MFHAS1, MFSD2A, MFSD6, MFSD6L, MGAT4A, MGST1, MGST2, MGST3, MIA, MIB2, MICAL2, MICOS10, MICOS10-NBL1, MIDEAS, MIDN, MIER1, MIF, MINPP1, MIS18A, MISP, MLEC, MLPH, MMAB, MME, MMEL1, MMP11, MMP15, MMP25, MMP28, MNX1, MOB3B, MOGAT2, MOGAT3, MPND, MPP2, MPST, MPV17L, MRAP2, MRPL3, MRPL41, MRPS17, MRPS35, MS4A12, MSI1, MSL2, MT1A, MT1B, MT1E, MT1F, MT1G, MT1H, MT1M, MT1X, MT2A, MT3, MT4, MTCH2, MTFMT, MTHFD2, MTMR11, MTMR12, MTMR3, MTMR7, MTMR8, MTNR1A, MTRES1, MTUS1, MUC1, MUC12, MUC17, MUC20, MUC4, MUC5B, MVP, MX1, MX2, MXD1, MXI1, MYBL2, MYBPC1, MYCN, MYEOV, MYH14, MYH7B, MYO10, MYO15B, MYO1D, MYO1E, MYO5B, MYO5C, MYO7B, MYOM2, MYORG, MYOZ3, MYRF, NAA38, NAA50, NAA60, NACA, NAGS, NANP, NANS, NAPRT, NAT2, NAXE, NBEAL1, NBEAL2, NBL1, NBPF1, NDNF, NDRG1, NDRG2, NDUFA3, NDUFB3, NDUFS7, NDUFV1, NEBL, NEDD4L, NEDD9, NEIL1, NEK3, NELL2, NEO1, NES, NETO2, NEU1, NEU4, NEURL1, NEURL1B, NF1, NFIC, NFIX, NFKBIB, NHEJ1, NHERF2, NHERF4, NHLRC1, NHSL1, NICOL1, NIPA1, NIPAL1, NIPAL2, NKX6-2, NLRP3, NMRK2, NOD2, NOL12, NOP14, NOTCH1, NOXA1, NOXO1, NPB, NPNT, NPTX2, NPY, NPY1R, NR1D1, NR1H4, NR1I2, NR3C2, NR4A1, NR4A2, NR5A2, NRSN1, NRTN, NSMAF, NSMF, NSUN7, NTAN1, NTPCR, NUDT12, NUDT14, NUDT16, NUDT19, NUDT8, NUP155, NUP214, NUP93, NUPR1, NXPE1, NXPE2, NXPE4, NYAP1, NYX, OAF, OCA2, OCIAD2, OCLN, ODF2L, OMP, ONECUT1, OPRD1, OR10G4, OR1D5, OR2A4, OR2A7, OR2W3, OR5L1, OR5L2, OR9Q2, ORC2, OTUD1, OTUD7A, OTULINL, OVOL1, OVOL2, P2RX2, P2RX4, P2RY1, P4HB, PA2G4, PACRG, PADI1, PADI2, PAGE5, PAGR1, PAK4, PANK3, PAOX, PAPSS2, PAQR5, PARM1, PARN, PARP4, PARS2, PARVA, PCCA, PCDH1, PCDH19, PCDH20, PCDH7, PCGF6, PCK1, PCK2, PCLO, PCMTD1, PCP2, PCSK5, PCSK6, PDCD2L, PDCD4, PDE3A, PDE3B, PDE4A, PDE4B, PDE4C, PDE4D, PDE5A, PDE6A, PDE9A, PDIK1L, PDK1, PDK2, PDP2, PDX1, PEG10, PELI2, PEMT, PER1, PER2, PER3, PERP, PET100, PEX11A, PEX11G, PEX13, PFKFB2, PGAP3, PGAP4, PGBD5, PGBDF, PGCKA1, PGGT1B, PGK1, PGM1, PGPEP1, PGRMC2, PHACTR4, PHC3, PHF7, PHGDH, PHGR1, PHIP, PHLDA2, PHOSPHO1, PHYKPL, PI3, PI4KA, PID1, PIGR, PIGT, PIK3AP1, PIK3C2B, PIK3CB, PIK3R1, PIM3, PIP5K1B, PITPNM1, PITPNM3, PKIB, PKN1, PKP2, PKP3, PLA2G10, PLA2G4F, PLA2R1, PLAA, PLAC8, PLAGL1, PLAGL2, PLBD1, PLCB2, PLCD1, PLCD3, PLCE1, PLCH1, PLCL2, PLCXD1, PLEC, PLEKHA5, PLEKHA6, PLEKHA7, PLEKHB1, PLEKHF1, PLEKHG1, PLEKHG3, PLEKHG6, PLEKHJ1, PLEKHS1, PLIN1, PLK1, PLPP2, PLPPR4, PLSCR1, PLSCR2, PLSCR4, PMEPA1, PMFBP1, PNKD, PNLIPRP2, PNOC, PNPLA1, PNPLA7, POFUT1, POFUT4, POLA1, POLR2F, POLR3B, POMC, POMK, POMP, POR, POTEE, POU2AF1, POU2AF2, POU2AF3, POU2F3, POU3F3, PPAN-P2RY11, PPARA, PPARGC1A, PPARGC1B, PPBP, PPCS, PPDPF, PPFIA3, PPFIBP2, PPIAL4G, PPIL4, PPM1A, PPP1R13B, PPP1R14C, PPP1R15B, PPP1R1B, PPP1R36, PPP1R9A, PPP2R3A, PPP2R5A, PPP2R5E, PPP3CA, PPP4R2, PPP4R3B, PPP6C, PPP6R3, PPWD1, PRAC1, PRAP1, PRELID3B, PREP, PRIM1, PRKAB1, PRKACB, PRKAR1B, PRKAR2A, PRKCI, PRKCZ, PRKG1, PRKG2, PRKN, PRLH, PRM2, PROC, PROK2, PROM1, PROM2, PROP1, PROX1, PRR14, PRR15, PRR35, PRR5L, PRRG4, PRRT2, PRSS12, PRSS21, PRSS22, PRSS27, PRSS33, PRSS41, PRUNE2, PRXL2B, PSD3, PSMB8, PSMB9, PSMC4, PSME2, PSMG1, PSPH, PTCH1, PTGDR, PTGER2, PTGER4, PTGES3L-AARSD1, PTGFRN, PTGR3, PTK6, PTP4A1, PTPN23, PTPN3, PTPN6, PTPRCAP, PTPRD, PTPRF, PTPRH, PTPRN2, PTPRR, PUS10, PUS3, PVALEF, PWWP2A, PWWP2B, PXK, PXMP2, PXMP4, PXN, PYGB, PYGL, PYY, QPCT, QPRT, QRFP, R3HDML, RAB10, RAB11FIP1, RAB13, RAB15, RAB17, RAB19, RAB20, RAB21, RAB26, RAB27A, RAB27B, RAB2A, RAB39B, RAB40B, RAB40C, RAB4B, RAB6B, RAB6D, RABIF, RALBP1, RALGAPA2, RANBP2, RAP1GAP2, RAPGEFL1, RAPH1, RAPSN, RARA, RARB, RARRES2, RASA3, RASAL1, RASD1, RASD2, RASGEF1A, RASGEF1B, RASGRP1, RASL10B, RASL11A, RASSF7, RAVER1, RBBP8NL, RBFOX1, RBKS, RBM47, RBPJL, RCAN1, RDH5, REG4, RELA, RELB, RELCH, RELL1, REP15, REPS2, RERE, RETREG1, RETSAT, RFK, RFT1, RFX1, RFXAP, RGS14, RHBDD2, RIIAD1, RILP, RIMKLA, RIN3, RIPK3, RMDN2, RMI1, RMI2, RMND5A, RNASE4, RNASE6, RNF103, RNF125, RNF126, RNF14, RNF149, RNF152, RNF157, RNF186, RNF19B, RNF207, RNF213, RNF223, RNF31, RNF32, RNF44, RNFT2, ROR2, RPH3AL, RPL10L, RPL22, RPL27A, RPL37A, RPL9, RPRML, RPS13, RPS17, RPS2, RPS27A, RPS6KA5, RPS6KA6, RRBP1, RREB1, RSL1D1, RSPH1, RSPH14, RSRP1, RTP4, RUNX3, RXFP2, S100A10, S100A14, S1PR4, S1PR5, SACK1B, SACK1E, SACK1H, SAMD13, SAMD5, SATB1, SATB2, SAYSD1, SBDS, SBF1, SCAMP4, SCARF1, SCGB1A1, SCGN, SCIN, SCN2B, SCN4B, SCNN1A, SCNN1B, SCNN1G, SCO2, SCUBE2, SCYL2, SDC1, SDC4, SDHAF4, SEC16B, SEC23IP, SEH1L, SEL1L, SEL1L3, SELENBP1, SEMA3G, SEMA4G, SEMA5A, SEMA6A, SEMA6D, SEMG1, SERF1A, SERINC2, SERINC5, SERPINA1, SERPINA6, SERPINA7, SERPINB1, SERPIND1, SESN2, SET, SETD3, SEZ6L2, SF3A1, SF3A2, SF3B4, SFN, SFRP5, SFTPC, SGF29, SGK2, SGMS2, SH2D3A, SH2D4A, SH2D7, SH3BGRL2, SH3BP1, SH3D19, SH3RF1, SHANK2, SHD, SHH, SHISA6, SHOC2, SI, SIDT1, SIDT2, SIGIRR, SIMC1, SIPA1L2, SIRT2, SIRT5, SIRT6, SIRT7, SIX3, SKAP2, SKIL, SKOR1, SLC12A3, SLC12A8, SLC13A2, SLC15A2, SLC16A1, SLC16A10, SLC16A5, SLC16A8, SLC17A4, SLC17A8, SLC19A3, SLC1A4, SLC1A5, SLC22A1, SLC22A23, SLC22A3, SLC22A5, SLC23A1, SLC23A3, SLC24A3, SLC25A34, SLC25A38, SLC25A45, SLC25A48, SLC26A2, SLC26A3, SLC26A6, SLC26A7, SLC27A2, SLC27A3, SLC28A2, SLC29A4, SLC2A11, SLC2A13, SLC2A5, SLC2A7, SLC30A4, SLC34A1, SLC35A1, SLC35B3, SLC35C1, SLC35D1, SLC35D2, SLC35G1, SLC36A4, SLC37A1, SLC38A4, SLC39A2, SLC39A4, SLC39A5, SLC39A8, SLC41A2, SLC44A1, SLC44A3, SLC44A4, SLC45A3, SLC46A3, SLC4A10, SLC4A2, SLC4A4, SLC51A, SLC51B, SLC52A2, SLC5A1, SLC5A10, SLC5A2, SLC5A3, SLC60A1, SLC67A1, SLC67A2, SLC6A14, SLC6A15, SLC6A8, SLC6A9, SLC7A1, SLC7A9, SLC9A1, SLC9A2, SLC9A3, SLC9A4, SLC9A8, SLCO1B3, SLCO2A1, SLCO2B1, SLCO3A1, SLPI, SLX1A, SMAD4, SMAD5, SMAD9, SMAGP, SMARCB1, SMC5, SMCO4, SMIM14, SMIM15, SMIM24, SMIM5, SMOC2, SMPD2, SMPD3, SMPDL3B, SNAP29, SNCB, SNTB1, SNX20, SNX21, SNX30, SNX32, SNX4, SOCS6, SOD2, SORD, SORL1, SORT1, SOSTDC1, SOWAHA, SOWAHC, SOX1, SOX10, SOX6, SOX9, SP8, SPACA4, SPACA9, SPAG1, SPAG16, SPATA13, SPATA18, SPATA20, SPATA6, SPATS2L, SPDEF, SPHK2, SPINK4, SPIRE2, SPMIP10, SPMIP4, SPMIP6, SPMIP8, SPN, SPPL2A, SPRYD7, SPTSSA, SQOR, SRCAP, SRI, SRMS, SRPK1, SRPK3, SSBP3, SSBP4, SSR1, SSTR1, SSTR3, ST14, ST6GAL2, ST6GALNAC4, ST6GALNAC6, STAP2, STAR, STARD10, STARD5, STARD7, STEAP1, STEAP2, STH, STK24, STK31, STK33, STK38, STRADB, STRN, STXBP2, STXBP5, STXBP6, STYK1, SUCLA2, SUCLG2, SUGCT, SULT1A1, SULT1A2, SULT1A3, SULT1B1, SULT1E1, SULT2B1, SUMO4, SUSD1, SUV39H2, SYN1, SYNE2, SYNE3, SYNPO, SYT13, SYT2, SYT5, SYT7, SYT8, SYVN1, TAF13, TAP1, TAPBP, TAPBPL, TAPT1, TARS1, TAS2R10, TAS2R19, TAS2R30, TAS2R46, TAS2R50, TAX1BP3, TBC1D15, TBC1D22A, TBC1D32, TBL1XR1, TBX10, TC2N, TCAP, TCEA3, TCF20, TCIM, TCP1, TCP11L2, TDRD5, TDRD7, TEAD3, TEF, TEKTIP1, TENT5A, TENT5C, TEP1, TET3, TEX101, TFCP2L1, TFDP1, TFF1, TFF2, TFF3, TFRC, TG, TGFA, TGFB1, TGFBI, TGM3, THAP7, THBS4, THG1L, THNSL2, THRA, TIGD1, TIMD4, TIMP1, TINCR, TIPE3, TIPIN, TKFC, TLCD4, TLCD4-RWDD3, TLE2, TLN2, TLR3, TLR4, TM4SF20, TM7SF2, TM9SF2, TM9SF3, TMBIM1, TMBIM4, TMC4, TMCC3, TMCO4, TMED8, TMEM121B, TMEM125, TMEM131, TMEM139, TMEM141, TMEM150B, TMEM163, TMEM167B, TMEM168, TMEM170A, TMEM171, TMEM176A, TMEM176B, TMEM179, TMEM220, TMEM236, TMEM252, TMEM253, TMEM267, TMEM52, TMEM54, TMEM59, TMEM61, TMEM63A, TMEM72, TMEM80, TMEM82, TMEM87A, TMEM91, TMIGD2, TMPRSS13, TMPRSS2, TMPRSS3, TMPRSS4, TMT1A, TMT1B, TMTC2, TMX2, TNFRSF11A, TNFRSF11B, TNFRSF14, TNFRSF18, TNFRSF25, TNFRSF4, TNMD, TNNC1, TNNC2, TNRC18, TNS3, TOB1, TOB2, TOM1L1, TOP1, TOX, TPCN1, TPMT, TPPP, TPPP3, TPSD1, TPSG1, TRABD2A, TRAF3IP2, TRAK2, TRAPPC6B, TRIM14, TRIM16, TRIM2, TRIM25, TRIM29, TRIM36, TRIM56, TRIM58, TRIM9, TRIP6, TRMT61A, TRPM4, TRPM5, TRPM6, TRPM7, TRPV3, TSHZ1, TSPAN15, TSPAN3, TSPAN7, TSPAN8, TSPO, TST, TTC13, TTC19, TTC22, TTC38, TTC39A, TTC39B, TTLL10, TTLL12, TTLL6, TTPA, TTYH3, TUBA4A, TUBA4B, TUBA8, TUBB2B, TULP1, TUSC1, TWSG1, TXNDC12, TYMP, UBA52, UBA7, UBALD2, UBE2D2, UBE2L3, UBL3, UBR4, UBXN10, UFSP1, UGDH, UGP2, UGT2A3, UGT2B15, UGT2B17, UGT2B28, UGT2B7, UGT8, ULBP3, UNC13B, UNC93B1, UPF3A, UQCRC2, URAD, URI1, USF3, USP12, USP18, USP30, USP43, USP53, USP54, USP7, UTP11, VAMP2, VAV3, VCPIP1, VEGFA, VGF, VGLL1, VGLL4, VILL, VIPR1, VLDLR, VMP1, VPS13C, VPS37B, VSIR, VTI1B, VWA7, VWC2, WASL, WBP2, WDR12, WDR72, WDTC1, WFDC2, WFDC3, WHR1, WIPF2, WIPI1, WNK2, WNT10A, WNT4, WNT5A, WSCD1, WWP2, XAF1, XDH, XG, XPA, XPNPEP3, XYLB, YARS1, YBX2, YBX3, YIPF4, YJEFN3, YOD1, YWHAB, YY1, ZAP70, ZBP1, ZBTB10, ZBTB16, ZBTB21, ZBTB46, ZBTB7A, ZBTB7C, ZC3H12C, ZC3H12D, ZC3H3, ZCCHC24, ZDHHC1, ZDHHC12, ZDHHC19, ZDHHC2, ZDHHC22, ZDHHC23, ZFAND2B, ZFAND4, ZFP28, ZFP36L2, ZFP42, ZFYVE28, ZG16, ZIC2, ZMIZ1, ZMYND12, ZNF121, ZNF124, ZNF148, ZNF213, ZNF296, ZNF367, ZNF415, ZNF417, ZNF43, ZNF439, ZNF440, ZNF470, ZNF486, ZNF500, ZNF503, ZNF507, ZNF518A, ZNF524, ZNF554, ZNF57, ZNF580, ZNF629, ZNF644, ZNF652, ZNF662, ZNF680, ZNF681, ZNF69, ZNF70, ZNF703, ZNF704, ZNF727, ZNF736, ZNF746, ZNF774, ZNF787, ZNF800, ZNF816-ZNF321P, ZNF91, ZNRD2, ZW10
